Gene lists read by software from the paper's tables and supplementary files (Rummagene). Names were converted to human gene symbols, whatever the organism studied; row order is not kept.

Genes (10): ACAT1, ADAM10, ADAM22, CARHSP1, HDAC1, MAP2K3, NR2C2, PDCD4, TLR4, TRAF6
Column: ijms-22-02529.nxml--Target_Gene

Paper: PMC7961492
